Paper: PMC9026691
Gene lists read by software from the paper's tables and supplementary files (Rummagene). Names were converted to human gene symbols, whatever the organism studied; row order is not kept.

Column: 12885_2022_9540_MOESM4_ESM.xlsx-Sheet1-Target_of_miR-21
Caption: genes of this miR-21 were then found in the miRTarBase database (Supplementary data file **4**)  Additional file 4: Supplementary data file 4. The target genes of miR-21
Genes (603): IREB2 TMEM147 SLC16A10 EPHA4 CDK6 GPD2 GAPVD1 CKAP5 BASP1 SOCS5 ASRGL1 AP1AR TNFRSF11B KANSL3 MYC JAG1 ZNF35 AUTS2 VASH2 CADM1 CLCN5 ZBTB8A PPIF UBR3 KLK2 BCL10 KLHL42 CCDC34 KLF9 PURA KLHL24 SOX2 PRKAB2 YOD1 MSH6 LRRFIP1 MUC1 APAF1 PTPN3 EDRF1 TAF5 ZNF217 RPS6KA3 SLC9A6 TCF21 GOLGA4 RASEF RTN4 AGO4 HAPLN1 EIF4EBP2 SNRK PYM1 MOAP1 COL5A2 SOCS4 EDIL3 NKTR CEP152 MALT1 VEGFA PALLD SOX5 SERPINI1 RHO BMPR2 RHOQ ZCCHC3 PTPN14 AP3M1 TNS3 MAP2K3 CAPRIN1 MSH2 RABGAP1 SPIN1 ETNK1 B3GNT5 ADGRG2 TUBGCP5 BDH2 PBX1 SLC26A2 MEIS1 GNAQ TMEM170A FERMT2 RNF103 FBXO3 ELAVL4 MT-CO2 MYEF2 NAV3 FDXACB1 DERL1 SACM1L TRIM33 MMP2 ZMYM2 CNTRL COL4A1 SMARCA4 E2F2 CALD1 FAM217B CASP8 ICAM1 PLPP1 CLOCK SAMD5 UQCRB TIMCC LATS1 LONRF2 EPM2AIP1 DCAF10 LYRM7 B3GALNT1 TGFB1 SPATS2L LRP6 REV3L ACBD5 RFFL FAXDC2 PHIP KIFAP3 NBEA PTEN RASA1 DDAH1 RNF185 PGRMC2 NSUN2 DTX3L USP7 AGO2 COBLL1 ICOSLG DNAJC16 PKNOX1 DOCK7 FBXL17 SOCS6 FGFRL1 SPTLC3 GPAM SMC1A MRAP2 PPFIA4 SLC5A3 MYD88 AKAP9 NAA30 GLG1 PKD2 SNX30 TTC33 CLU SERAC1 DCAF8 SOWAHC ZNF292 FOXP3 FASLG ERP44 SET ARHGAP21 PRR14L PTBP3 RPS7 EIF5 MMP9 MRPS10 CDC25A TRPM7 GTF2A1 ECI2 TPM1 NFIA ZRANB1 ZBTB38 PER3 ATF7IP RAI14 RHOB PDCD4 DDR2 DDX55 DNM1L PM20D2 PIAS3 KRIT1 KLHL15 PIK3R1 SLK CENPQ LIFR PHACTR2 PALS1 SYNE2 NCAPG MKNK2 IVNS1ABP ENAH E2F3 PREPL CEP97 ACTR2 VPS13A TRAPPC2 HNRNPH1 ATF2 FRS2 ATP2B4 FOXN2 STRBP CYBRD1 DAAM1 GRPEL2 SOD3 HPS5 BCL6 FMR1 PROSER1 FAM20B YME1L1 CCL1 NCSTN NSD2 TAF1 TOPORS ZNF367 PHF20L1 DOCK5 AKT2 FIGN MEGF9 IL1B TPRG1L ATMIN TGFB2 AGGF1 MTAP SMN1 PURB CORO2A PLOD3 FOXO3 HECTD1 RP2 NTF3 SPRY2 VPS36 RASGRP3 TNPO1 VHL TICAM2 RESF1 ITPRID2 TAP1 SCRN1 DOCK4 PLEKHA2 PIGX SATB1 FANCI MTMR9 MYO9A AFTPH PER2 DAXX HYCC2 NFKB1 ZNF326 PARP9 TLR3 DUSP10 TENT5A MSLN DMTF1 ORC4 ANP32A TOR1AIP2 SFXN1 LAMP2 SASH1 VPS54 REST IL12A RAPH1 FILIP1L CLIP4 RAB6C SRPK2 CRYBG1 FBXO11 TSHZ3 CCL20 PURG KLHL27 SETD2 FBXL13 NIPBL TGIF1 NAA50 MYCBP2 CCDC9B MDM4 NETO2 TRIM2 SPRY4 TET1 RMND5A CCR7 REV1 LDAH MON2 E2F1 TESK2 PBRM1 CPEB3 RNF11 FOXN3 RSF1 RB1 MAP3K2 UBE2N SECISBP2L RAB22A ABCD3 PAN3 TLR4 RPRD2 FKBP5 PPARA UBR5 ABCB1 SPPL3 SESTD1 APOLD1 MED9 IGF1R PATE2 JADE1 PFKFB2 OTUD1 WNT5A MIB1 TBL1XR1 PTGFR ELOVL7 PRKCE WNK1 GXYLT2 DDX3X FAM3C SMNDC1 SIRT2 ZBTB47 ELOVL4 PITHD1 SLC31A1 NSD3 DOCK10 FOXO1 NR2C2 HMGB1 PRPF39 GID4 FUBP1 ITGB8 TLCD4 DCP1A EXOC5 TNFRSF10B SCAF11 CCNG1 RECK NT5C2 FNBP1 JMY STAG2 SNRNP48 RUFY3 KBTBD7 CXCL10 GTF2I JADE3 WFS1 DLG1 LIN7C SLC17A5 TMEM245 TRIM59 BTN3A3 PCGF2 HNRNPK DYNC1LI2 TM9SF3 PHF20 ATP11B RASGRP1 JPH1 NUBPL CBX4 CSNK1A1 LCORL SREK1 FGF12 MEF2A EPM2A ST6GAL1 PPM1L PDHA2 WSB1 TRIM38 CYP4V2 ALMS1 EGFR GNB4 PCBP1 SGTB ZFYVE16 PTAR1 ESYT2 EIF2S1 DCAF11 ATAD2B ZNF587 LMBR1 UGGT1 ZYG11B RAB11FIP2 RDH11 PTPDC1 RAPGEF6 ATRX RAB6A SEC63 LIMCH1 SETD1B GK5 SERPINB5 RNF111 WDR7 ZBTB20 MTMR12 EXOC8 MARCKS BAZ1B FMOD GP5 PRICKLE2 NFIB USP47 HIF1A PHTF1 PSMD9 VPS26A TGFBR2 ZNF207 CEMIP2 LARS1 ACAT1 PAG1 PDGFD TP63 ZNF532 MORC3 ISCU EGLN1 CDK19 SLAIN2 PRRC1 DMD ERBB2 BNIP2 TRAF7 TIAM1 ZNF667 UTRN HIPK3 WWC2 SRSF11 BRCA1 LNPK DDHD2 TGFBI KNL1 NUFIP2 OXTR OSBPL3 SOCS1 PLD1 STXBP5 CCR1 SP1 MOXD1 HIC2 TCEANC2 RALGPS2 ANKRD28 SUZ12 TOP2A USP34 KAT6A TGFBR3 TP53BP2 TNRC6B ARHGEF12 SAR1A CEBPB TIMP3 ANKRD46 TNFAIP3 MAP3K1 RSPRY1 ARMCX3 GDF5 SKP2 PIGN BMI1 CERS6 DUSP8 ADNP DNAAF9 CCDC14 HPGD DICER1 DDX46 COX20 ITSN2 PLAT NEK1 BTBD3 APC WNK3 MTPN MBNL1 FAS GNE STAT3 EIF1AX MGAT4A HMGB3 PTX3 SGK3 FBXL2 BTG2 HOXA9 SESN1 POLR3B WWP1 ZNF460 IRAK1 KBTBD6 SPG11 FZD6 PTK2 MGA STUB1 BCL7A NCOA3 LPGAT1 BCL2 ARID4A OLR1 NIN SMAD7 HS3ST3B1 GLCCI1 SGCB KLF5 MEF2C OSBPL1A SEMA5A CDK2AP1 BCAT1 TMX4 BTBD7 OSR1 PTGR3 PARP1 GPD1L LRRC57 HERPUD2 BOC PLEKHA1 TSNAX RNF6 PLEKHA8 SLMAP APPL1 CD47 NFAT5 PELI1 THOC2 EIF4A2 RRAGC PIK3C2A DSE ATXN10

Column: 12885_2022_9540_MOESM2_ESM.xlsx-Sheet1-ATLL_acute
Caption: A total of 53**2**  Additional file 2: Supplementary data file 2. List of unique DEGs for each ATLL subtype
Genes (582): CCDC146 XAF1 MED6 PCCA ARFIP1 DYNC1LI1 ALG14 KPNA5 CASP2 GLRX2 TXLNB MECR FBLN5 IL1RAP THAP9 ITGB3BP HDAC4 UBXN11 TRIO RSPH3 DNAJC19 HERC4 SLC4A7 SDHD PANX1 HPS5 H1-7 TRIM27 CCNB2 CDC23 IFIT2 GAN YIPF6 COG6 GART ENTPD1 FHL2 RPAP3 NNT NDUFAF1 SERTAD2 NRSN2 ARV1 HMCN1 FCGBP PHLDA1 DAAM1 RTP4 PDZD8 IFI35 WBP4 ZSCAN29 GFUS USP46 KLRB1 PTER DNAH17 ANKRD13B CC2D1A CNTD1 TRAM2 MRRF APOBEC3G ATP6V1E1 SMAD3 C4orf46 GALM COMMD10 BIRC6 KDELR2 ZNRF1 RCN1 ZDHHC6 HYI POLR3G ZMAT5 NETO2 CATSPERT RPE65 AIFM2 ATP2B3 RASIP1 ELAPOR2 OR10T2 CEP170 LIPI ABCB10 TRIM14 RLIG1 ALDH9A1 TLL1 ELMOD2 GFRAL ZNF711 RCBTB2 BPNT1 POU4F1 PRDM10 NSUN3 NUDT2 EIF2S2 ANXA4 MKLN1 ME2 SLC7A10 SKIC8 CSTF3 NFYC NDST2 EEF2K RAPGEF6 GFPT1 RIOK2 PDIA4 GYG1 CDH5 TLR5 BHLHE22 RNFT1 NLK PEX1 CDH12 ZNF605 PTGIR LRPPRC SCAMP2 VPS26C RPL39L ADCY9 HDAC2 AFG1L SYT4 TMPRSS2 NME7 TOMM34 AIMP2 DTWD1 SLC10A2 CGRRF1 PABIR3 SLC35F2 TAPT1 ZMYM6 SRPK2 CCDC32 RP9 ELP4 NIF3L1 LMAN1L F2RL3 TM2D2 ALG1 MRPS17 PTGER3 CCND2 STOML2 MAP6 FBXO5 GSC TMCO5A TSHZ2 PSAT1 ACE ZNF138 ADIPOR2 GRPR GSDMD LATS1 CAPRIN2 CHMP2B LY96 RASGRF2 UGCG APTX CFL2 HELQ HS6ST1 UBE2W GRAMD1C BRME1 PAM BTN2A1 RTL5 SP4 SKA2 ANAPC13 WNT5A RBBP8 SPIN1 TRIT1 PLEKHA3 DMAC2L RIT1 FAF2 JAK2 TFF2 TADA1 RRAS2 TRIM6 FERRY3 KCTD8 USP32 MYOF ZNF654 SEC22B NALCN SLC39A11 CAB39L APOM FAM53C C3orf38 DUSP11 TFCP2L1 EI24 PAPPA MBD1 VPS8 FAM167B OAS2 SENP2 ABHD3 TOGARAM2 C7 TFDP1 CEP43 MAN1A1 GMFB TP53BP1 TNFRSF8 AFF1 ZZZ3 LAMC2 UBA3 PTHLH DHRS13 SOAT1 YIPF2 TNFSF10 PLIN2 HS3ST3B1 LINGO4 P2RY10 ODAD1 VASH1 CHD9 SAR1B CBR4 TATDN3 SPATA7 RALB ADPRH GPN3 MTPAP TMEM174 RERG MTMR2 ARPC4 TMEM171 AKT1S1 H2AC1 FRY CSF1 PCGF2 GCH1 AIM2 PSTK TYW2 HCFC2 CHMP1A PLEKHH3 ZNF57 ZRANB3 MYO6 QTMAN KIF16B SOCS4 CKAP5 PEX7 STON1 WDHD1 GABPB2 IL7 PIBF1 HELLS HCCS CHN2 PRKAB2 IPO5 ALCAM MAF1 MTMR6 CHCHD4 PBK MED8 SPAST IER3IP1 ZDHHC24 TXNDC12 MED18 CEP15 ZAN KIAA0753 ZNF280C TTC22 GLIS1 PDLIM5 CEND1 SGCB USP6 C21orf91 BDP1 BATF3 PIGK ZMYM4 MXD1 PELO ZMIZ1 PCMTD2 PPM1M RAB6A TNP2 LXN PALM3 SLC26A2 APC MGST2 DRD2 RLN2 LEAP2 TCTA LARP1B IDH2 BUB1B HYCC1 NAT1 RGS13 ASH2L PXMP2 RPE PHF5A WDR41 WARS2 SPINK2 RCBTB1 ZNF789 REG1B NUSAP1 C4orf33 TMEM187 SEC24A CABP4 ZNF33B ACOT4 GTF2H1 ACLY TASL VHLL SRD5A3 DCUN1D1 PCLAF MAPK1 FUNDC1 ZNF28 GRIK5 RFWD3 CRY1 G2E3 DCP2 ARMC2 C18orf32 ZFY MKI67 ZNF830 MED7 B3GNT2 KLHL28 LAIR2 UBE2T PTPRN2 PDCD2L FASTKD3 FBXO2 ZC3HC1 PCMT1 CAPZA2 JKAMP DUOXA1 SNX11 HEATR1 PLA2G3 RBP2 NPHS2 CYB5R2 DAPK2 CHCHD3 FOXN1 RTN4IP1 NQO2 RAB28 RNF135 HPDL GBP3 CSPG5 UBXN8 GALC TEX264 CD58 CNOT4 NR2F2 ABCE1 RFK CANX TSC22D4 ZDHHC13 ADCY4 SCARB1 PRIM1 GPR18 BCKDHB CENPN ATXN1 NIPSNAP2 FLVCR1 TRMT11 ITPRID2 MED25 NIPSNAP3A PRRC1 GEN1 IMMP2L CLK4 NCBP1 CRADD VANGL1 PM20D2 GEMIN6 ABHD5 KIAA0408 NIN SMS TMEM87B CHD5 SDF2 RP2 SLFN13 PRSS2 ZNF208 INHBA RACGAP1 NINJ2 KCND3 NAP1L5 ISCA1 RIPK2 ENPP4 DEFA6 SLC38A5 ANO10 NUP37 MMEL1 CHRNA10 TARBP2 FEM1C VASH2 CDK5 MAGIX MRPL12 EIF2S1 TM7SF3 BCAN RBM7 ZBTB41 UFSP2 C12orf76 ABCD2 SCO1 CENPK USP8 CYP2A13 MYO16 POF1B HFM1 HAP1 AUH FBXO3 DACT2 EIF4E3 C10orf88 NEK4 POLR3K URB2 MTX3 MYO7A SPAG9 CNBD1 TRAK2 NXF3 UBQLN1 PKP2 CDCA2 TAS2R46 ATP7B FH HTATIP2 FBXO38 CREG2 PAPSS1 PIGF ATXN7L2 DNM1L TP53I3 MFSD6 DNAI3 UBE2G1 SEC23IP MBLAC1 MAOB MEGF11 ZMYM5 RAB40AL SLC39A9 BMERB1 APOLD1 LIMA1 P2RY1 DDX60 CCDC30 LAX1 HDAC8 SELENOP DDX59 HMMR SRM GSPT1 ABAT ENDOG MISO1 DNAH11 OMG GPHB5 SFT2D1 RNF141 KLHDC1 LHFPL3 HLA-DOA SLC27A2 MRPL17 GOLGA5 BAGE CRYAB CYBC1 KRCC1 DCUN1D3 TMEM145 SEL1L GOLIM4 PLEKHA5 ELP3 CTSC PYHIN1 TMEM209 RNF113B VCY SSC5D ENOX2 PURB RMND5A SGPP2 CAB39 RXYLT1 E2F2 BMAL2 PACRGL NT5E ERC2 GPR52 TMEM119 CD300E GGH ZNF570 SLC66A3 PIF1

Column: 12885_2022_9540_MOESM2_ESM.xlsx-Sheet1-ATLL_chronic
Caption: A total of 53**2**  Additional file 2: Supplementary data file 2. List of unique DEGs for each ATLL subtype
Genes (514): PMM2 AQP2 MYCN PRRT1 IFT172 SPDYE2 TNPO1 TRMT61A AKIRIN2 MTF1 GRIPAP1 RNF114 BRD4 TMEM204 ATAD3C SAMD8 PCSK7 CARD11 DYNC1LI2 ZNF14 ADAMTS10 GDNF GOLGA4 TUBB6 MDC1 USP7 PSME4 USP11 BLOC1S1 ZC3H18 ARL6IP1 SLC38A12 ZNF784 KRTAP5-9 PAFAH1B2 XPO6 C1orf54 ELL MARK2 NRN1 RBM6 MCM3AP SLC39A7 SLC44A2 RMC1 CTSS MYOD1 MTMR3 SLC25A1 SMG5 EIF4G1 PAK2 FERMT3 LDB1 ADIPOR1 TUBB3 XPA TBCD EHMT1 FOXE1 ENTPD2 PRR14 KAT2A EIF2B5 NOG AARS2 SLTM SLC37A4 BRSK2 MAP4K4 TMEM38A TRAPPC1 LSM12 PRKCB RNF166 KISS1R AP1M1 CUL4A CTDP1 KAT5 NEU4 MTR MAPKBP1 ELK3 IDI2 ZUP1 SPRR3 DNAJC8 GTPBP10 RBM15B ADCK5 MYBBP1A GSN ARAP1 SRI MINK1 ESRP2 SIRT7 CHD4 RIC8A CDK5RAP3 TOR3A KLHL36 ZNF276 COG3 SLC35C1 RARG FAM53B ZNF253 OR4D2 TRIM35 MRGPRF SETX HARS2 ZNF775 IFNGR1 KRR1 ATN1 PGAP6 WASF2 IQCE ZDHHC7 FGD1 DYNLT3 H2BC26 MTCH2 TM2D3 SYF2 GYS1 FLOT1 POLD1 GPR156 ARMCX6 TMEM170A FAM168B WDR1 KCTD5 ARL2BP LCE1F KLF14 SMAD2 RRAS ZBTB4 DLD APC2 TAS2R60 HOMER3 STK17A SKI ALDH16A1 JDP2 ELP1 FOXK1 KLK14 ENTPD4 MBD5 TMEM18 CDADC1 LMF1 ACHE CD81 MGLL ANGPT4 AANAT ANKRD23 ATP2B1 ITPR3 DEF6 RTL8A CHURC1 GPA33 TNF KLF9 TMEM53 CLEC16A UBE2N JAK1 CLPTM1L ATL2 LCE2A NR2C2AP AGAP1 RPUSD2 SLIT1 ADAM17 PYCR3 PPP2CB SLC66A2 ADSS2 PIK3IP1 RPN1 ACTR10 LEO1 ZC3H6 PTPRJ SMAD7 WARS1 RGP1 KDM6A TSC2 ZNF492 SCYL2 ZC3H7B PYGM RHO LRRFIP1 IRAK1 DOT1L ELF2 CHAF1A PPP1R2C DHX38 GPD1 KIF2A IVNS1ABP SAMM50 SLIT3 DOK2 CTBP1 VPS13D MOAP1 SCPEP1 NCOA1 ZNF266 RAB34 TRAF7 HSH2D TAF1 BFAR HSPB9 ZNF687 TARP CHERP PTGES3 MRPL43 MAP2K1 ALOX5 EMD UBE2Z IL6R FGR NPEPPS KIAA0513 CPT1B PTPRE CPLX2 ILKAP PDLIM4 DNAJC1 PPTC7 FANCG CDK9 SLC27A1 IKBKG CSDC2 ATP13A1 DDX50 UBXN6 BCL7A GMEB1 PRKAR2A TEAD3 GSX1 MESP1 GCC1 CFP INF2 KDM2B ADPGK VCL PLEKHJ1 TXNDC15 WDR37 ALG2 PMPCA FAM47C TLX2 LIG1 LCE2C MAN2A1 GABARAPL2 RBM42 ZFAND2B AMFR NAT10 WDR86 LILRB2 MARK4 ARHGAP17 SLC22A7 AVEN RAF1 CSNK1A1 TRAPPC14 RRP7A EEF1AKMT2 MED31 SLC25A28 PEX10 FHIP2B ERP44 KCNK7 FZD9 DHX57 MKNK1 RRP1B NUP214 FAM50A OTUD7A TRPC4AP LRIG2 KDM3A ZNF512B TNFSF12 APOBEC3B PNN ETF1 PTDSS2 METTL14 USPL1 GFOD1 CMIP GPATCH3 UBA5 POLR1G FOXS1 SEMA6B HNRNPA0 CLN3 HSD17B1 TMEM129 PDPR EIF3J GLB1L2 DBP MICAL1 ELOB CXCR3 GOLGA8A RHOG UHMK1 PDE7A GIGYF1 CDC42SE1 MTPN CEP72 ARHGEF10L CGGBP1 TRIM26 PPP2R5A MICALL2 GGNBP2 TTLL12 CCT5 GNB2 UBE2F POMP MRPL38 PATZ1 MAN2A2 TFG FBXO11 TLR2 ATP2C1 A2ML1 NLRP1 LRPAP1 REPIN1 ZNF414 USP12 ZBTB5 ADD1 PUS1 TUBGCP6 NEK3 RUFY1 E4F1 MLXIPL TES CDC37 HNF1A COP1 P4HTM ENTREP3 ZNF3 SLCO3A1 KDM5C DMAP1 TMEM164 RORC ZNF710 CLCN6 NDUFA9 KCNQ1 ITCH HCRT ZNF707 CTU2 ZNF362 RETREG2 CIAO1 LGR4 CHTF18 RYBP RRAGC PIM1 UBE2B CC2D1B SCAP TMEM63A ESCO1 TRPV1 TM9SF2 MAPK14 LMNB1 EFNB1 C1orf162 DHCR7 NFIL3 RBM38 KCNAB2 KIAA0232 PRPF31 DCAF5 ASB6 FNIP1 SGSM3 PHF10 CLTC ZNF337 INPPL1 MAT2A HNRNPUL1 FCSK BLMH SLC6A19 KLC1 TACC1 CHAC1 UPP1 DENND3 MED22 CNNM3 CLEC12B TIMM29 MICAL3 TAOK2 CNOT8 FMNL1 FOXC2 COPS8 SESN2 KLK9 AHCTF1 CALM1 FAM124A BICRA GRIN1 CD40LG SIL1 CADM3 MEGF8 POLR2B MDFI CLDN11 PTCH2 RAB14 ARFGEF1 ESYT2 MAP1LC3C SLC5A2 FSCN3 DNAJC7 WRN TMEM203 ZNF212 MINDY1 GNRH2 C19orf25 CHMP4B CHMP6 LYSMD3 TBC1D9B MGAT1 H2AC25 HTRA2 DDX24 LGALS7 MUS81 GPC2 DHX37 LEPROT SEC61A1 INO80 ZBTB17 CARD10 NEURL4 IRX3 B4GALT3 HIPK3 ERCC3 CEP250 DHX16 CDC34 UBE3A CAPN10 CAMLG PDPK1 THUMPD3 RMND5B SLC25A44 FCER1G PEF1 EID2

Column: 12885_2022_9540_MOESM2_ESM.xlsx-Sheet1-ATLL_smoldering
Caption: A total of 53**2**  Additional file 2: Supplementary data file 2. List of unique DEGs for each ATLL subtype
Genes (181): ST6GALNAC6 WDR3 ZWINT SLC39A8 RELA ETFDH ESYT1 MTX1 BIRC5 ITM2C E2F1 LAG3 PFKFB3 RPA4 MFSD11 KCNMB3 IFIH1 WDR54 DAXX PLEKHA1 NCF2 LRRC8B CAT FOSL2 IL4I1 DCAF11 CFLAR STMN1 RBCK1 KDM5D ZNF7 CH25H ATP8B2 LGALS2 MCAM TOPBP1 INPP5F CYB5A S100PBP TSPAN8 FCGR3A MLF2 CHN1 CD70 ANKHD1-EIF4EBP3 IL1B TSHZ1 EGR2 FANCC GADD45A TPO BHLHE40 SPINT2 NLE1 HIBCH ADH5 HOXB2 STAT5A NR6A1 ZNF350 JAKMIP1 FGF9 STAG3 PTGER2 CAP1 MYL6B DDX11 IFRD2 SLC35F3 RGS9 MAF MAGED4B KCNH5 MT1G TNFSF11 GZMH PABIR1 PRMT2 NKAP IFI44 TMPRSS5 CCL3L3 RNASEH2C SLC9A5 NCAPD3 NUP160 SETD7 SLC25A21 PDE1B CARHSP1 PRB3 MCM5 PBX4 CLEC4M C1QTNF3 METTL1 SLC6A20 AKR1B1 DUSP23 HBD ARNT2 CHMP1B MRPL46 CSRNP1 CDCA7L TCF20 HSPA1A OTULINL ZSWIM6 SLC16A5 IL15RA PHF13 LSR C1QTNF6 AQR TP53INP1 MAGED1 PPP1R10 PARP1 SLC36A4 SLC7A6OS SOS2 GNL1 ATP6V1B2 NOSIP OASL MBTD1 TAMALIN ZNF701 TTN DUSP6 SAMD3 RASGEF1A DIS3L ACOT7 SH2D1A MCAT MAPK11 LPIN2 CCL3 SNX4 ACBD4 MBNL3 CCDC50 DNAJA3 CXCL1 SLC2A3 ATP6V0A1 ENO3 KLHL24 ANKRD18A RPS4Y2 ADAM10 MYEF2 SEMA3G WWC3 NCBP2 RIN3 ZNF571 KCNK1 KBTBD11 HMOX1 TKTL1 KIF13B B3GALNT2 ATPAF2 TMEM167B FRMD4B PGM1 TOX2 TLR1 MYB SLC25A39 ACSL1 ABCG1 MRPS7 TDRD7 CCDC14 GLB1 SAP30 EXO1

Column: 12885_2022_9540_MOESM3_ESM.xlsx-chronic-Proteins
Caption: the selected features are mentioned in Table 2. A total of 27, 9, and **3**  Additional file 3: Supplementary data file 3. The involvement of each gene in each pathway and the previously reported function of genes in the ATLL progression
Genes (6): RORC MAP1LC3C CD40LG VCL CCT5 SMAD7

Column: 12885_2022_9540_MOESM3_ESM.xlsx-smoldering-Proteins
Genes (14): NOSIP RELA LSR SLC25A21 INPP5F SLC6A20 BHLHE40 MYEF2 RNASEH2C MAF MT1G MCAT PARP1 SAP30
